Gene lists read by software from the paper's tables and supplementary files (Rummagene). Names were converted to human gene symbols, whatever the organism studied; row order is not kept.

Genes (19): AHR, CALM2, COL5A1, DUSP5, GBE1, IFT38, ISG20, KLF6, LPIN2, MAGED1, PCNA, PDGFA, PLIN2, RPL13A, RRAGA, SDC4, SERF2, UHRF1, UQCC2
Column: pone.0047995.s004.xlsx-Table_S4-Unnamed_2
Caption: metastases, compared to the primary mammary fat pad tumor (Tables S1, S2, S3, and **S4**)  Transcripts differentially expressed (p<0.01) in MDA-MB-231 lymph node metastases compared to primary mammary fat pad tumor xenografts in NSG mice (total 24). (XLSX)  Click here for additional data file

Genes (570): ABCE1, ABR, ACAA2, ACADVL, ACO1, ACOX2, ACSL4, ACTB, ACTG1, ADPRS, ADRM1, AHCY, AK2, AKR1A1, AKT1, ALDH7A1, ALDOA, ALDOC, ALKBH5, ANAPC5, ANKIB1, ANXA7, AP1M1, AP1S1, AP1S2, AP2S1, AP3B1, APEX1, ARHGAP1, ARHGAP17, ARHGDIA, ARIH2, ARL6IP5, ARMC10, ARPC3, ARPC4, ARPP19, ASCC1, ASPSCR1, ATG12, ATG3, ATP1A1, ATP5F1C, ATP5MC2, ATP5PO, ATP6AP1, ATP6AP2, ATP6V0B, ATP6V1E1, ATRAID, ATXN2, AURKA, B4GALT5, B4GALT7, BABAM1, BAG3, BANF1, BCAR3, BCAT1, BCKDK, BMS1, BNIP2, BNIP3, BOD1, BRI3, BSG, BTF3, BTF3L4, C12orf57, C19orf53, C2orf69, CALU, CAP2, CAPNS1, CARHSP1, CAT, CAV2, CCDC86, CCN2, CCNB1IP1, CCNDBP1, CCNG1, CCT7, CD163L1, CD2BP2, CD46, CD58, CD63, CD9, CD96, CD99L2, CDKN1A, CEP20, CHMP2A, CHMP5, CHST15, CIRBP, CLDND1, CLIC1, CLIC4, CLPTM1L, CLSTN1, CMAS, CMSS1, CMTM3, CNIH1, CNN2, CNOT1, COA1, COL4A1, COMMD1, COMMD4, COMMD7, COPA, COPE, COPZ1, CORO1B, COX17, COX6A1, COX6B1, COX7B2, CPNE1, CPNE3, CPSF3, CRYZ, CSNK1E, CSTB, CTNNA1, CTTN, CXCL8, CYB5R3, CYBA, CYBRD1, CYC1, DAP, DAZAP2, DBI, DBT, DCAF7, DCTD, DCTN2, DCTN3, DDIT4, DDX1, DDX18, DDX19B, DEGS1, DERA, DGUOK, DHCR24, DHPS, DHRS1, DHX40, DNAJB6, DNTTIP1, DPY19L1, DRAP1, DRG1, DSTN, DYNLRB1, ECH1, ECHS1, EEF1B2, EEF1G, EFR3A, EFTUD2, EIF2A, EIF2B4, EIF2S3, EIF4B, EIF4H, EIF6, EMP1, ERCC1, ERGIC3, ERRFI1, ESYT1, ESYT2, EXOC7, EXOSC1, F2RL1, FAM3A, FH, FHL2, FIBP, FKBP1A, FLNB, FN3KRP, FNTA, FOXQ1, FXYD5, G3BP2, GAPDH, GAR1, GART, GBP2, GLRX3, GLTP, GMPR2, GNAS, GNL3, GNS, GOLGA3, GRN, GSDMD, GSDME, GSTK1, H3-3A, H3-3B, HACD3, HAUS4, HDAC1, HGS, HIGD1A, HIGD2A, HK1, HMGN4, HNMT, HNRNPA0, HNRNPAB, HNRNPC, HNRNPM, HNRNPUL1, HNRNPUL2, HSD17B11, HSPA4, IDH3B, IGF2BP3, IK, IL13RA1, IMMT, ITGA3, ITGB1, ITGB5, ITM2B, ITM2C, JUN, KCTD3, KDELR1, KHDC4, KIAA1191, KLF6, KLHDC2, KLHDC3, KLHL5, KPNA6, KRT10, KRTCAP2, LAGE3, LAMB3, LAMP2, LAMTOR4, LAPTM4B, LDHA, LEPROT, LFNG, LGALS3BP, LIMS1, LIPA, LPIN1, LPP, LPXN, LSM14A, LSM4, LTAP1, LTBR, LYRM2, MAD2L2, MAGT1, MANBAL, MAP2K1, MAP4K2, MAPK13, MAPK3, MAPK9, MARCHF7, MCM8, MCOLN2, MCRS1, MCUB, METTL5, MGAT2, MICOS13, MICU2, MIF, MIS18BP1, MKNK2, MKRN1, MMS19, MOB4, MRGBP, MRPL11, MRPL21, MRPL43, MRPL45, MRPS21, MRPS35, MSRB2, MT1X, MT2A, MTIF2, MTX2, MVB12A, MXD4, MYDGF, MYG1, MYL6B, NAP1L1, NAP1L4, NBPF10, NBPF20, NDRG1, NDUFA12, NDUFA3, NDUFAF3, NDUFB10, NDUFB11, NDUFS4, NDUFS7, NEDD8, NELFCD, NET1, NHP2, NIBAN2, NIF3L1, NIP7, NLRP8, NSA2, NSMCE4A, NT5C, NT5E, NUAK1, NUDT5, NUP205, NUP85, NUTF2, NXT1, OCIAD2, OGA, OSER1, OXSR1, PAFAH1B3, PAICS, PARL, PATL1, PCBP1, PCNP, PDCD6, PDLIM1, PDXDC1, PDXP, PEA15, PEDS1-UBE2V1, PFDN1, PFDN5, PFKP, PGAM1, PGAM4, PGK1, PGM1, PHB1, PHLDA1, PHPT1, PIK3R2, PIN1, PJA2, PKM, PLAAT3, PLAU, PLIN3, PLOD1, PLOD2, PLSCR3, PMEPA1, PODXL, POGLUT3, POLR2I, POLR3GL, PON2, POTEF, PPP1CB, PPP1R11, PPP1R15A, PPP1R18, PPP6C, PRAG1, PRDX2, PRDX6, PRMT1, PROS1, PRPF31, PRPSAP1, PRSS23, PSAP, PSMB8, PSMD10, PSMF1, PTPN1, PTPN11, PTTG1IP, PUM1, PXDN, QPCT, R3HDM4, RAB2B, RAB5B, RAB8A, RAC2, RALGDS, RAN, RBM3, RBM5, REXO2, RGS10, RING1, RNASEK, RNASET2, RNF114, RNF181, RNF34, RPL13A, RPL15, RPL19, RPL22, RPL3, RPL36, RPL6, RPLP0, RPLP1, RPS15, RPS2, RPS5, RPS8, RPS9, RRAGA, RTCB, RTF2, RTL8C, RTN3, RTRAF, RUSF1, RWDD1, S100A13, S100A16, SAMM50, SARNP, SCAMP1, SCARB2, SCRN1, SDAD1, SDC1, SDHA, SDHAF2, SEC22C, SEC31A, SERPINB6, SEZ6L2, SF3B4, SFT2D1, SH3BGRL3, SH3GLB1, SH3KBP1, SIL1, SINHCAF, SKP1, SLC16A3, SLC20A1, SLC25A23, SLC25A28, SLC2A1, SLC35F2, SMAD5, SNRNP40, SNRPB2, SNU13, SON, SPATA20, SPINT2, SPRY4, SPTLC1, SRGN, SRPRB, SSR1, STAMBPL1, STARD7, STAU1, STC1, STING1, STK24, STK40, STMN1, STN1, STOML2, STX5, STYXL1, SUCLG1, SVIL, SZRD1, TACSTD2, TALDO1, TAPBP, TAX1BP1, TAX1BP3, TCEAL3, TCEAL8, TEAD2, TFPI, TGFB1I1, TGFBI, TGFBR2, TGOLN2, THEM6, TIMM23, TIMP1, TINF2, TKT, TLE5, TMBIM4, TMED3, TMEM109, TMEM126B, TMEM205, TMEM230, TMEM69, TNS3, TOMM20, TOMM22, TOX2, TPI1, TPM1, TRAPPC1, TRIM8, TRIOBP, TSPAN17, TSPAN3, TSPO, TTC19, TTC3, TUBB3, TWSG1, TXNRD1, TYSND1, UGP2, UIMC1, UQCC1, UQCRC1, URI1, UROD, VAMP3, VEGFB, VHL, VIM, VKORC1, VPS35, WBP11, WDR1, WDR54, WSB1, XBP1, XPNPEP1, XRCC5, YJU2B, YWHAZ, ZFR, ZNHIT1, ZNHIT3, ZNHIT6, ZRANB2, ZYG11B, ZYX
Column: pone.0047995.s006.xlsx-Table_S6-Unnamed_2
Caption: and 258 in lymph node metastases, compared to the primary mammary fat pad tumor (**Tables S6**)  Transcripts differentially expressed (p<0.01) in MDA-MB-436 lung metastases compared to primary mammary fat pad tumor xenografts in NSG mice (total 719). (XLSX)  Click here for additional data file

Genes (212): AAMDC, ADM, ALDOA, ALG8, ANAPC4, ANKRD1, ANXA11, ANXA7, APLP2, ARFGAP3, ARHGAP22, ARHGDIB, ARL1, ARPC1B, ASNS, ATP5MF, BHLHE40, BLCAP, BNIP3, BOLA3, BORCS7, BRI3, BRK1, BSG, BTG3, CAV2, CCDC34, CCL2, CCM2, CCNB1, CCNB1IP1, CD46, CD47, CDCA7, CEBPD, CEBPZ, CETN2, CHMP4B, CHORDC1, CKAP5, CKS1B, CLHC1, COPB2, COPE, CPD, CPNE3, CRTAP, CSNK1E, CST3, CTNNB1, CYBA, DDIAS, DDIT4, DDX10, DDX39A, DDX52, DEPP1, DHX15, DPY19L1, EEF1A1, EEF1A2, EEF1AKMT3, EIF2A, EIF3D, EIF5A, ELOC, EMC6, ENO2, ENO3, ERO1A, ERRFI1, ETS1, EXOSC3, FAM111A, FAM3C, FAT1, FBXO32, FNDC3B, GABARAPL1, GAPDH, GBE1, GEMIN6, GFPT2, GGH, GINS2, GLMP, GNS, GPX4, GTF2E2, H2AZ1, H3-3A, HACD4, HAUS7, HIKESHI, HILPDA, HK1, HLA-A, HLA-B, HLA-E, HLA-F, HNRNPA2B1, HNRNPD, HSP90AA1, HSPA4, IFI44L, IFIT3, IFITM1, IGF2BP3, ILK, ITGA3, KAT2A, KHSRP, KLF6, LGALS8, LOX, LTAP1, LTBR, LYAR, MAGEC1, MALL, MANBAL, MAT2A, MCM10, MCM4, MCM6, MCM7, MIS12, MKRN1, MRPL22, MRPL43, MRPS17, NABP1, NDC1, NFKBIA, NOC3L, NOL12, NPEPL1, NSFL1C, OCEL1, OXSR1, PABPC1L, PDGFA, PFAS, PIGF, PIGK, PKM, PNPO, POLR1D, PPM1B, PPP1R15A, PROS1, PSMB8, PTDSS1, PTPMT1, PTPRE, PTTG1, R3HDM4, RAB11FIP5, RAB5B, RABAC1, RABEPK, RANGAP1, RBBP7, RBM3, RBMS1, RGCC, RIOK3, RNASE4, RPL10A, RPL13A, RPL15, S100A13, SAAL1, SCAMP1, SELENOM, SLC2A1, SLC2A3, SMIM14, SNRPG, STIL, TACSTD2, TAF1C, TAPBP, TFIP11, TKT, TMEM158, TMEM256, TNIP1, TOMM20, TOPBP1, TP53I13, TRMT112, TSNAX, TSPO, TTF2, TUBA1C, TUBB2B, TUBG1, UBB, UBE2J1, UBE2L6, UBL3, UBLCP1, UHRF1, VMA22, WDCP, WDR12, WLS, WNK1, YPEL5, ZNF428, ZNF581
Column: pone.0047995.s007.xlsx-Table_S7-Unnamed_2
Caption: lymph node metastases, compared to the primary mammary fat pad tumor (Tables S6 and **S7**)  Transcripts differentially expressed (p<0.01) in MDA-MB-436 lymph node metastases compared to primary mammary fat pad tumor xenografts in NSG mice (total 258). (XLSX)  Click here for additional data file

Genes (5): GBE1, KLF6, PDGFA, RPL13A, UHRF1
Column: pone.0047995.s009.xlsx-Table_S9-Unnamed_2
Caption: and MDA-MB-436 lymph node metastases compared to primary mammary fat pad tumors. Six probes (**Table S9**)  Venn diagram of genes differentially expressed in MDA-MB-231 and MDA-MB-436 lymph node metastases compared to primary mammary fat pad tumors. 6 probes are differentially expressed in both lymph node metastases compared to their respective primary mammary fat pad tumors.(XLSX)  Click here for additional data file

Genes (10): DDIT4, EIF6, HK1, KRTCAP2, PEDS1-UBE2V1, PGAM4, PLAU, RPL13A, TGFBR2, TKT
Column: pone.0047995.s010.xlsx-Table_S10-Unnamed_2
Caption: MDA-MB-231 and MDA-MB-436 lung metastases compared to primary mammary fat pad tumors. 17 probes (**Table S10**)  Venn diagram of genes differentially expressed in MDA-MB-231 and MDA-MB-436 lung metastases compared to primary mammary fat pad tumors. 17 probes are differentially expressed in both lung metastases compared to their respective primary mammary fat pad tumors.(XLSX)  Click here for additional data file

Genes (38): ADGRF5, BHLHE40, CD55, CDCP1, COL6A1, DDIT4, EIF6, ERO1A, GBE1, HBA2, HJURP, HK1, IFI27, IFI6, IGFBP1, IGFBP4, ISG20, ITFG1, KLF2, KLF6, KRTCAP2, LY6E, MAP3K7CL, MSANTD3, MUC5AC, PEDS1-UBE2V1, PGAM4, PLAU, PRELID1, PSMD2, RPL13A, SGK1, SPDEF, SRPX, TGFBR2, TKT, VPS25, YES1
Column: pone.0047995.s002.xlsx-Table_S2-Unnamed_2
Caption: in lymph node metastases, compared to the primary mammary fat pad tumor (Tables S1, **S2**)  Transcripts differentially expressed (p<0.01) in MDA-MB-231 lung metastases compared to primary mammary fat pad tumor xenografts in NSG mice (total 56). (XLSX)  Click here for additional data file

Genes (43): ALDOA, ANXA7, BNIP3, BRI3, BSG, CAV2, CCNB1IP1, CD46, CPNE3, CYBA, DDIT4, DPY19L1, EIF2A, ERRFI1, GAPDH, GNS, H3-3A, HK1, HSPA4, IGF2BP3, ITGA3, LTAP1, LTBR, MANBAL, MKRN1, MRPL43, OXSR1, PKM, PPP1R15A, PROS1, PSMB8, R3HDM4, RAB5B, RBM3, RPL13A, RPL15, S100A13, SCAMP1, SLC2A1, TACSTD2, TAPBP, TKT, TSPO
Column: pone.0047995.s008.xlsx-Table_S8-Unnamed_2
Caption: to primary mammary fat pad tumor (n = 3 mice per group). 54 probes (**Table S8**)  Venn diagram of genes differentially expressed in MDA-MB-436 lung and lymph node metastases compared to primary mammary fat pad tumor xenografts in NSG mice. 54 probes are differentially expressed in both lung and lymph node metastases compared to the primary mammary fat pad tumor.(XLSX)  Click here for additional data file

Genes (359): ACACA, ACLY, ACTB, ADAM15, AIF1, AKIRIN2, AKR1A1, ALDOB, ALDOC, ANKRD37, ANTXR1, APIP, APMAP, APOE, ARFGAP2, ARHGAP17, ASPSCR1, ATOSA, ATP11C, ATP2A2, ATP5MG, ATP6AP1, ATP6AP2, ATP6V0A1, AUH, B4GALT5, BCL10, BCS1L, BRPF1, CALD1, CALN1, CARHSP1, CARNMT1, CAT, CCND3, CCNE1, CD163L1, CD58, CD96, CDKN1A, CEBPB, CELF1, CFDP1, CGB5, CGB8, CHCHD10, CHKB, CIC, CLPTM1, CLTA, CLYBL, CMTM8, CNBP, CNOT4, COL13A1, COL8A2, CPEB2, CSK, CSNK1D, CSNK1E, CSNK2A2, CTNNA1, CTSA, CWC15, CXXC5, CYB5A, CYBRD1, DCAF5, DCTN5, DHX40, DNAJC12, DNPEP, DPAGT1, DUSP22, DYNLRB1, DYNLT3, DYRK2, ECHS1, EGLN2, EGR1, EHBP1, EIF3I, EIF4E2, EMP1, ESYT1, ESYT2, ETFA, ETFB, EXOC7, EXT1, F2RL1, FAF1, FAM13B, FAM32A, FAM53C, FARS2, FBXO3, FBXO34, FDFT1, FGL1, FHOD1, FIBP, FIS1, FOXJ3, FOXO4, FTL, GALNT11, GALT, GBP2, GCA, GGNBP2, GORASP2, GPBP1L1, GTF2H4, H2AC4, H2AJ, H3-3B, HAMP, HBA2, HBEGF, HDHD5, HFE, HGH1, HLA-A, HM13, HMGCS1, HNRNPA2B1, HNRNPL, HNRNPUL1, HNRNPUL2, HSD17B4, HSD17B8, HSP90B1, IAH1, IDH3G, IER3, ILK, INO80C, INSIG1, IRF2BPL, IRX1, IRX3, JADE1, JUND, KCTD20, KCTD6, LACTB, LAMP2, LAMTOR4, LGALS1, LITAF, LMBRD1, LOX, LPIN1, LSM14A, LYPLA1, LZTR1, MACF1, MAGED1, MAP3K1, MAP3K7, MBNL1, MDH1, MED16, MED7, MED8, MGAT1, MGST2, MIB2, MIX23, MLPH, MPC2, MRFAP1, MRPL41, MRPL45, MRPS26, MRPS30, MRPS31, MTHFD1, MTMR3, MTMR4, MTRF1L, MVP, MYCN, NAXE, NCOA7, NDUFAF1, NDUFC1, NECTIN2, NENF, NFE2L1, NFE2L2, NFIB, NFIX, NFKBIA, NRROS, NSMCE4A, NT5C2, NUDT2, OCIAD2, OSBPL9, OXR1, PABPC1L, PAFAH1B1, PCBD1, PDCD2, PDGFA, PDIA5, PDIA6, PIAS2, PICALM, PLIN3, PPCS, PPFIA1, PPM1A, PRDX1, PRDX4, PRKCD, PSENEN, PSMB5, PSMB8, PSMC4, PSMC6, PSMD11, PSPH, PTGES2, PTPRA, PTPRD, PTRH2, PUM2, PXMP2, PYGB, RAB2B, RAB5B, RAC1, RALB, RALBP1, RALY, RAPGEF2, RBM23, RBM4, REEP5, REX1BD, RFX5, RPRD1A, RTCB, S100A13, SALL2, SAMD9, SAMM50, SASS6, SCARB2, SCO2, SDHB, SELENON, SEPTIN11, SERF2, SETD1A, SFTPA2, SGK1, SIGMAR1, SIL1, SKI, SKIC3, SLC15A4, SLC20A1, SLC25A22, SLC25A37, SLC29A1, SLC2A3, SLC38A2, SLC39A1, SLC44A1, SLC52A2, SLMAP, SMARCA2, SMG7, SNRNP27, SNRPB, SNU13, SNX2, SOD2, SON, SPARCL1, SPATA20, SPG21, SPRY1, SPRY4, SREBF1, SRP19, SRPX, SRSF5, SSBP3, SSR2, STAT2, STK40, STX16, STX2, STX5, SUN1, SVBP, TACSTD2, TAF10, TAP2, TCEA3, TCEAL3, TCFL5, TECR, TGFB1I1, TIMM22, TIMP1, TINF2, TLCD1, TLE5, TM9SF1, TMEM123, TMEM131L, TMEM134, TMEM150A, TMEM259, TMEM71, TNFRSF1A, TOB1, TOP1MT, TP53I3, TPR, TRAM2, TRAPPC1, TRAPPC3, TRIOBP, TRIR, TRPC4AP, TSHZ1, TSPO, TUT4, UBB, UBE2D3, UBE2G2, UBE2L6, UBLCP1, UBXN1, UPF2, UQCC1, UQCC2, USP21, VAMP7, VPS53, WASHC3, WFDC3, WTAP, XPNPEP1, YIF1A, YJU2B, YTHDF1, YY1, ZBTB20, ZFHX3, ZNF148, ZNF207
Column: pone.0047995.s001.xlsx-Table_S1-Unnamed_2
Caption: and 24 in lymph node metastases, compared to the primary mammary fat pad tumor (**Tables S1**)  Transcripts differentially expressed (p<0.01) in MDA-MB-231 liver metastases compared to primary mammary fat pad tumor xenografts in NSG mice (total 420). (XLSX)  Click here for additional data file

Genes (60): ANKRD37, APOBEC3F, APOE, ARL8B, ATP1B1, BHLHE40, BRK1, CCNB1IP1, CDCP1, CENPB, CEP15, CGB5, CGB8, CLDN12, DCAF5, DDIT4, DHCR24, EDEM1, ETS1, EXOSC7, FASN, GANAB, GBE1, H3-3A, HBA2, HEXB, HIGD1A, HK1, HM13, IFT38, IGF2BP2, IGFBP4, ISG20, JUND, KDELR3, LAIR1, MAGED1, MMS19, MRPS16, NFIB, NKTR, OXSR1, PGK1, POR, RAB5A, REX1BD, RPL13A, RPL32, SDC4, SERF2, SNRPB, SPANXC, SRPX, TFG, TGFBR2, TIMP2, TKT, TSHZ1, UBE2Z, YES1
Column: pone.0047995.s003.xlsx-Table_S3-Unnamed_2
Caption: lymph node metastases, compared to the primary mammary fat pad tumor (Tables S1, S2, **S3**)  Transcripts differentially expressed (p<0.01) in MDA-MB-231 diaphragm metastases compared to primary mammary fat pad tumor xenografts in NSG mice (total 85). (XLSX)  Click here for additional data file

Paper: PMC3485320
